Gene lists read by software from the paper's tables and supplementary files (Rummagene). Names were converted to human gene symbols, whatever the organism studied; row order is not kept.

Genes (847): A4GALT, AASDH, ABHD12, ABHD14B, ABI1, ABLIM1, ABRAXAS1, ABT1, ACAP1, ACOT2, ACOT9, ACSM3, ADAM28, ADISSP, AHCYL1, ALG13, AMPD3, ANAPC5, ANKLE2, ANKRD26, APBB1IP, APEX2, APH1A, APRT, ARF1, ARFGAP1, ARFGAP2, ARHGAP15, ARHGAP24, ARHGAP9, ARHGDIB, ARID4B, ARL2, ARL6IP5, ARLN, ARMH3, ARPC1B, ARPC3, ARPC5, ASH1L, ATF3, ATIC, ATM, ATOX1, ATP2B1, ATP5F1B, ATP5F1D, ATP5F1E, ATP5IF1, ATP5MC1, ATP5MC2, ATP5MC3, ATP5ME, ATP5MF, ATP5MG, ATP5MJ, ATP5MK, ATP5PF, ATP6AP1, ATP6V1F, ATP6V1G1, ATPAF1, ATXN10, AURKAIP1, B2M, BACC1, BACH2, BAG2, BANF1, BBLN, BCAP31, BCAS4, BCL10, BCL7A, BID, BIN1, BLCAP, BLK, BLNK, BLOC1S4, BLTP2, BNIP3L, BOD1, BRK1, BSG, BST2, BTBD2, BTF3, BTG1, BTK, C12orf42, C12orf57, C19orf25, C19orf53, CALHM6, CALM2, CAP1, CAPZA1, CARHSP1, CAT, CBFA2T2, CBFB, CBL, CBX3, CCDC137, CCDC138, CCDC167, CCDC28A, CCDC59, CCDC85B, CCDC97, CCL3, CCN2, CCND3, CCNL1, CCR7, CCT2, CCT7, CD180, CD19, CD22, CD320, CD37, CD52, CD69, CD79A, CD79B, CD81, CD99, CDK11A, CDK5RAP3, CENPC, CEP20, CERS2, CFL1, CHCHD10, CHI3L2, CHMP1B, CHTOP, CIB1, CIRBP, CLEC2D, CLIC1, CLMB, CLNS1A, CLPP, CLTA, CLUH, CMPK2, CMSS1, CNBP, CNIH1, CNOT3, COA3, COBLL1, COL19A1, COMMD1, COMMD6, COPE, COPS2, COX17, COX4I1, COX5B, COX6A1, COX6B1, COX6C, COX7C, COXFA4, CPNE5, CRIP3, CS, CSNK1E, CTSH, CXCR4, CXXC5, CXorf38, CYB5R1, CYBA, CYBC1, CYLD, CYTIP, DAXX, DAZAP2, DBF4, DBI, DBNL, DCAF11, DCAF7, DCPS, DCTN3, DCXR, DDOST, DDT, DDX24, DDX54, DENND3, DENND6B, DHPS, DHX36, DMTF1, DNAAF2, DNAJC8, DNM1L, DNPH1, DPEP2, DPP7, DTD2, DTNBP1, DUSP10, EBF1, EBI3, ECH1, EDF1, EEF1AKMT2, EEF1B2, EEF1D, EEF1G, EEF2, EFTUD2, EGR1, EHMT1, EID1, EIF2AK2, EIF2S2, EIF3D, EIF3E, EIF3F, EIF3G, EIF3H, EIF3J, EIF3K, EIF3L, EIF4A2, ELK3, ELL3, ELOB, EML4, EPN1, ERGIC2, ERH, ERICH1, ETFB, EVL, EXOC4, FADS3, FANCL, FAU, FBXO11, FCGRT, FCMR, FCRLA, FECH, FGR, FIS1, FKBP1A, FKBP8, FLOT2, FTH1, FTL, FXR1, FXYD5, GABARAP, GABARAPL2, GADD45B, GANC, GLYCTK, GNG5, GORASP2, GOSR1, GPAT2, GPATCH2, GPN3, GPX1, GPX4, GRAP, GRN, GRSF1, GSS, GSTP1, GTF2H3, GTF3C6, GYPC, H2AJ, H3-3A, H4C3, HAUS1, HDDC3, HHEX, HIGD2A, HINT1, HLA-DMA, HLA-DPA1, HLA-DPB1, HLA-DQA1, HLA-DQB1, HLA-DRB1, HLA-DRB5, HLA-F, HMGB1, HMGN3, HMGXB3, HNRNPA0, HNRNPA1, HNRNPDL, HNRNPK, HNRNPL, HPCAL1, HSCB, HSF5, HSH2D, HVCN1, ICAM1, IDI1, IER3IP1, IFI16, IFI27L2, IFI30, IFI44L, IFI6, IFIT1, IFIT2, IFITM1, IFITM2, IFT57, IGBP1, IGFBP4, IK, IL16, IL2RG, IMP3, IMP4, INPP5F, INTS5, IRAG2, ISCU, ISG15, ITGB1BP1, JAK1, KAT2A, KCTD7, KDELR1, KDELR2, KDM4C, KGD4, KIF9, KLF2, KRCC1, KRT10, KRTCAP2, LAMTOR4, LAPTM5, LARS1, LDAH, LETMD1, LGALS9, LHPP, LIMD2, LMBR1, LPIN1, LPXN, LSM5, LSM7, LSM8, LTA4H, LY6E, MACROD2, MAD1L1, MAML2, MAP1LC3B, MARCHF1, MARCHF3, MARCKSL1, MCM8, MCTS1, MCUB, MEAF6, MED16, MEF2C, METAP2, METTL26, MFNG, MFSD11, MGMT, MICOS10, MICOS13, MIF, MMAB, MOB4, MPHOSPH8, MRNIP, MRPL17, MRPL22, MRPL23, MRPL27, MRPL34, MRPL47, MRPL51, MRPS18A, MRPS2, MRPS21, MRPS24, MRPS31, MRPS35, MT-ATP8, MT-CO3, MT-ND3, MT-ND4, MT-ND4L, MT-ND6, MTDH, MTF2, MTG1, MTLN, MTRFR, MX1, MYD88, MYL6, MYO1F, NAA38, NAA60, NABP2, NACA, NACC1, NADSYN1, NAP1L4, NAPA, NAPSA, NCAPD3, NDEL1, NDUFA1, NDUFA10, NDUFA11, NDUFA12, NDUFA13, NDUFA2, NDUFA3, NDUFA8, NDUFAB1, NDUFAF3, NDUFB1, NDUFB11, NDUFB2, NDUFB4, NDUFB6, NDUFC1, NDUFS5, NDUFS6, NEDD8, NHP2, NKTR, NME2, NOA1, NOL9, NOP10, NOP53, NOSIP, NSA2, NSMCE1, NT5C3B, NUAK2, NUBP2, NUFIP1, NUP42, OAS1, OAZ1, OGFOD2, OGFR, ORAI2, ORAI3, OS9, OST4, OSTC, OTUB1, OXA1L, PA2G4, PABPC1, PAFAH1B3, PAIP2, PAOX, PARK7, PARP15, PAX5, PCBP1, PDS5A, PEBP1, PET100, PFDN1, PFDN2, PFDN5, PFN1, PGK1, PGM2L1, PHF14, PHF20, PHPT1, PIGL, PIGS, PIGT, PIK3IP1, PIN1, PKIG, PLAC8, PLCG2, PLD3, PLEKHF2, PLIN3, PLSCR1, PLXNB2, PNISR, PNP, POLD2, POLD4, POLR1H, POLR2E, POLR2L, POMZP3, POU2AF1, POU2F2, PPA1, PPA2, PPHLN1, PPIA, PPM1K, PPP1R12A, PPP1R2, PPP3CA, PRDX6, PRICKLE3, PRPF38B, PRPF8, PRRC2B, PSENEN, PSIP1, PSMA1, PSMA6, PSMB6, PSME1, PSMF1, PTGES3, PTOV1, PTPRCAP, PWP1, R3HDM4, RAB1B, RAB29, RAB2A, RAB5C, RABAC1, RABEP2, RAC1, RAC2, RAD51B, RAMAC, RAN, RASSF1, RBM3, RBM39, RBM8A, RC3H1, RCSD1, RECK, RECQL, RFC4, RHOH, RIC8A, RICTOR, RIN3, RIPOR1, RIPOR2, RNASEH2C, RNASEK, RNF11, RNF13, RNF44, RNFT1, RNH1, ROMO1, RP9, RPA3, RPIA, RPL10A, RPL11, RPL12, RPL13, RPL13A, RPL14, RPL15, RPL17, RPL18, RPL18A, RPL19, RPL22, RPL23, RPL23A, RPL24, RPL26, RPL27, RPL29, RPL3, RPL30, RPL31, RPL32, RPL34, RPL35, RPL35A, RPL36, RPL36A, RPL36AL, RPL37, RPL37A, RPL38, RPL39, RPL4, RPL41, RPL5, RPL6, RPL7, RPL7A, RPL8, RPLP0, RPS10, RPS11, RPS13, RPS15, RPS15A, RPS16, RPS17, RPS18, RPS19, RPS2, RPS20, RPS21, RPS23, RPS24, RPS25, RPS26, RPS27, RPS27A, RPS28, RPS29, RPS3, RPS3A, RPS4X, RPS4Y1, RPS5, RPS6, RPS7, RPS8, RPS9, RRAS2, RSAD2, RSRP1, RUBCNL, RWDD1, S1PR1, SAP30BP, SARAF, SCAND1, SCO2, SDCBP, SEC11C, SEC13, SEC62, SELENOF, SELENOH, SELL, SEPTIN7, SEPTIN9, SF1, SF3A2, SF3B4, SGTB, SH3BGRL3, SH3BP5, SHARPIN, SHISA5, SKAP2, SKIC8, SKP1, SLAMF1, SLAMF6, SLC17A5, SLC25A6, SLC29A2, SLC2A5, SLC30A9, SLC35H1, SLC38A10, SLC50A1, SLIRP, SMAP2, SMARCD1, SMDT1, SNED1, SNRNP35, SNRNP40, SNRPA1, SNRPB, SNRPB2, SNRPD2, SNU13, SNX2, SOD1, SON, SP100, SP110, SPAG7, SPNS1, SPOP, SPRY1, SPRYD7, SPSB3, SQOR, SRP14, SRP9, SRRM2, SRSF11, SRSF2, SRSF7, SRSF8, SSR2, SSR3, STAG3, STAP1, STARD7, STK17A, STMP1, STX10, STX7, SUB1, SUMO2, SUPT4H1, SUPT5H, SVBP, TAOK3, TAPBPL, TATDN3, TCEA1, TCEAL4, TCF25, TCF4, TCIRG1, TCL1A, TET2, TFAP4, TGFBR2, THRAP3, TIAL1, TIMM13, TIMM17B, TKT, TM9SF4, TMA7, TMED4, TMEM117, TMEM14C, TMEM156, TMEM243, TMEM256, TMEM258, TMEM80, TMT1A, TNFRSF13B, TNFRSF13C, TNFRSF14, TNIK, TNRC6B, TOMM20, TOMM5, TOMM7, TONSL, TOP6BL, TOPORS, TPCN1, TPD52, TPP2, TPRKB, TRA2B, TRAF3IP3, TRAPPC1, TRAPPC2L, TRIM22, TRIM27, TRIR, TRMT112, TRPT1, TSC22D4, TSFM, TSLIG1, TSSC4, TUFM, TULP3, UBA52, UBB, UBC, UBE2J2, UBE2K, UBE2Z, UBL5, UCHL5, UCK2, UFL1, UNC119, UNG, UPF3B, UQCR10, UQCR11, UQCRB, UQCRQ, USF2, UXS1, UXT, VAMP2, VAMP8, VIM, VPS25, VPS28, VPS51, WARS1, WASF2, WASHC4, WDR83OS, WIZ, XAB2, XAF1, XRCC6, YIPF5, YTHDC1, YTHDF2, ZBTB48, ZCCHC18, ZEB2, ZFP14, ZFP36L2, ZNF410, ZNF428, ZNF431, ZNF581, ZNF593, ZNF629, ZNF677, ZNF691, ZNF791, ZNF846, ZNHIT1, ZNHIT3, ZSCAN9
Column: 41467_2022_29450_MOESM9_ESM.xlsx-B_cells_naive_activated-Gene
Caption: the expression of B-cell activation marker genes (Supplementary Fig. 5b), differential expression analysis identified 8**7**  Supplementary Data 7

Genes (1046): A4GALT, ABHD12, ABHD14B, ABI3, ABRACL, ABT1, ACAP2, ACD, ACO2, ACOT7, ACTR1B, ACTR3B, ACYP2, ADD3, ADRM1, AFG3L2, AGMAT, AHNAK, AHR, AKAP17A, AKAP5, AKIP1, AKR7A2, ALDH3A2, ALDH5A1, ALDOA, ALDOC, AMBRA1, ANAPC15, ANAPC5, ANKLE2, ANP32B, ANTKMT, ANXA11, AP1M1, AP1S2, AP2M1, AP2S1, APH1A, APOL3, APRT, ARF1, ARHGAP1, ARHGAP45, ARHGEF1, ARHGEF38, ARID5A, ARL5A, ARL6IP6, ARLN, ARMC10, ARMH3, ARPC1B, ARPC2, ARPC3, ARPC5, ARRB2, ASAH1, ASF1B, ATAD3A, ATF5, ATOX1, ATP1A1, ATP5F1B, ATP5F1D, ATP5F1E, ATP5IF1, ATP5MC2, ATP5MC3, ATP5MF, ATP5MG, ATP5MK, ATP5PD, ATP5PF, ATP6V0A2, ATP6V0E1, ATP8A1, ATPAF1, ATRAID, ATXN1L, AUH, B2M, B3GNT2, BACH1, BACH2, BAG1, BASP1, BATF3, BAX, BBC3, BCAS4, BCL7B, BCL7C, BEND4, BET1, BIN1, BIRC5, BLOC1S2, BLOC1S4, BLTP2, BLVRB, BOLA3, BOP1, BORCS6, BPHL, BRAP, BRD9, BRWD1, BST2, BTG1, BUB3, C12orf75, C15orf61, C17orf58, C1QBP, C2orf68, CA5B, CACYBP, CALHM6, CALM2, CAMK2D, CAMK4, CAMKMT, CAPZA1, CAPZA2, CARD16, CARHSP1, CBFB, CBR1, CBX3, CCDC18, CCDC28A, CCDC50, CCDC85B, CCL22, CCND3, CCNL2, CCNQ, CD19, CD47, CD48, CDC25C, CDC6, CDCA7, CDCA8, CDK6, CDKN3, CEBPB, CENPH, CENPM, CENPU, CENPV, CENPW, CERS4, CFAP57, CFAP97, CFL1, CHAC1, CHAF1B, CHAMP1, CHCHD1, CHCHD10, CHCHD7, CHI3L2, CHLSN, CHMP4B, CHMP5, CHTF8, CIB1, CKS2, CLEC2B, CLMB, CLPP, CLTA, CLTB, CMTM3, CMTM7, CMTM8, CNN2, CNPY3, COMMD6, COMT, COPE, COPRS, COPS7B, COPS8, COPS9, COQ2, COQ8A, CORO1B, COX16, COX5B, COX6A1, COX6B1, COX6C, COX7B, COX8A, COXFA4, CREG1, CRELD2, CRIP1, CRLS1, CRTAP, CRTC3, CSNK2B, CSTB, CTBP1, CTCF, CTNNBIP1, CTSZ, CUEDC2, CUL4A, CYB5B, CYBA, CYC1, CYP1A1, CYP2U1, DAP, DBF4, DBI, DBNL, DCTPP1, DDA1, DDB2, DDX5, DECR1, DEF8, DENR, DESI2, DGKD, DHFR, DHRS1, DHRS13, DHRSX, DIP2A, DNAJC1, DNAJC8, DNAJC9, DNM2, DNMBP, DNPH1, DPH7, DSE, DSN1, DTYMK, DUSP2, DUSP28, DUT, EAF2, EBPL, EDF1, EEF1AKMT2, EFHD2, EI24, EIF1AX, EIF1AY, EIF2AK1, EIF2AK2, EIF2AK4, EIF3E, EIF3J, EIF4A3, EIF4EBP2, ELAVL1, ELL3, ELOC, EMC8, ENDOD1, ENO1, ENO3, ENSA, ENY2, EPN1, EPOP, EPSTI1, ERCC3, ERH, ERP29, ESD, ETFB, EVL, FAAP20, FAM111B, FAM174C, FAM219B, FAM220A, FAM241A, FAM50A, FAM91A1, FANCG, FARSA, FAU, FBXO31, FBXO6, FCGR2B, FCHSD2, FDX1, FEN1, FERMT3, FHIP2A, FIS1, FKBP1A, FKBP3, FKBP4, FLOT1, FRMD8, G6PD, GABARAP, GADD45GIP1, GAMT, GATD3, GBP1, GBP2, GBP4, GCSH, GET4, GFER, GGCT, GINS2, GLE1, GLO1, GLRX3, GLUD1, GMDS, GMFG, GMPPB, GNB2, GNG10, GNPAT, GNPTG, GPAA1, GPKOW, GRINA, GRK2, GRSF1, GSPT1, GSR, GSTK1, GSTM1, GSTO1, GTF2A2, GTF2E2, GTF3A, GUSB, GYPC, H2AX, H2AZ2, H3-3A, HACL2, HAUS1, HAUS4, HCFC1R1, HDHD5, HEBP1, HEBP2, HES6, HHEX, HLA-B, HLA-DMA, HLA-DMB, HLA-F, HMG20B, HMGA1, HMGB1, HMGB2, HMGN1, HMGN2, HMGN3, HNRNPA0, HNRNPU, HNRNPUL2, HPCAL1, HSF1, HSP90AB1, HSPA14, HSPBAP1, HSPE1, HTATSF1, HYOU1, IBA57, ICMT, ID3, IER3IP1, IFI16, IFI27L2, IFI44L, IFI6, IFITM1, IFITM10, IFITM2, IFITM3, IFNGR2, IFT25, IGFLR1, IGHMBP2, IKBKE, IKZF1, IL4R, ILKAP, IMP3, INAFM1, ING2, INPP5F, INTS15, IQSEC1, IRF1, IRF3, IRF4, IRF5, IRF7, ISCA2, ISG15, ISG20, ITGB1, ITK, ITM2B, ITPR1, JAK1, JCHAIN, JMJD1C, JMJD4, KAT5, KCTD5, KDELR2, KDSR, KGD4, KHDRBS1, KIAA0232, KIAA1143, KIF21B, KLHDC2, KLHDC3, KLHL23, KLHL36, KLHL5, KRAS, KRT10, KRTCAP2, KTN1, KXD1, LACTB, LAMTOR2, LAMTOR4, LAP3, LARGE2, LETM1, LGALS9, LIMD2, LITAF, LMBR1, LMCD1, LMNA, LPCAT4, LPIN2, LRR1, LRRC47, LRRC59, LRRFIP1, LRRK1, LSM5, LSM6, LSM7, LSM8, LY6E, LYL1, LYSMD2, M6PR, MAD2L1, MAD2L1BP, MALT1, MAP2K3, MAP2K4, MAP3K8, MAP4K5, MAP7D1, MAPK8IP3, MAPKAP1, MARCKS, MARCKSL1, MAT2B, MCM3AP, MCRIP2, MCUB, MCUR1, MDH1, MDH2, ME2, MED30, MEMO1, METTL16, METTL5, METTL9, MGST3, MICOS13, MIDEAS, MIF, MIOS, MITD1, MLEC, MLX, MMP24OS, MOB1A, MPV17, MRFAP1, MRFAP1L1, MRPL11, MRPL13, MRPL16, MRPL24, MRPL33, MRPL34, MRPL36, MRPL4, MRPL47, MRPL49, MRPL57, MRPS11, MRPS2, MRPS21, MRPS24, MRPS6, MS4A1, MSC, MSRA, MT-ATP8, MT-CO1, MT-ND3, MT-ND4, MT-ND4L, MT-ND5, MT-ND6, MT1X, MT2A, MTCH1, MTFP1, MTG1, MTHFS, MTLN, MTMR14, MVK, MX1, MYDGF, MYEF2, MYH9, MYL12A, MYL6, MYL6B, MYO1D, MYPOP, MZT2A, MZT2B, N4BP3, NAA38, NADK, NBEAL1, NCLN, NDUFA1, NDUFA3, NDUFA8, NDUFA9, NDUFAB1, NDUFAF6, NDUFAF8, NDUFB1, NDUFB10, NDUFB11, NDUFB2, NDUFB3, NDUFB4, NDUFB7, NDUFS5, NDUFS8, NDUFV1, NEK6, NET1, NFATC2, NFE2L2, NFKBIA, NFKBIE, NICOL1, NIPSNAP2, NLN, NME2, NME4, NMI, NMT1, NOL6, NOL9, NONO, NOP10, NOP14, NPW, NR2F6, NR6A1, NRGN, NRM, NSA2, NSD3, NT5C, NUDCD2, NUDT18, NUDT22, NUDT3, NUDT8, NUP42, NUP54, NUS1, NUSAP1, NUTF2, NXT1, OAS1, OAZ1, OAZ2, ODC1, OPN3, OSTF1, OTUB1, OTULIN, OXCT1, PA2G4, PAIP1, PAIP2, PAK4, PANK2, PAOX, PARD6A, PARP2, PARP6, PARVB, PCBP2, PCED1B, PCNA, PCYT2, PDCD2, PDF, PDK3, PDLIM1, PDSS1, PDXK, PDZD8, PET100, PFDN6, PFN1, PGAM1, PGP, PHF19, PHF20L1, PIAS2, PIGS, PIM3, PIP5K1B, PITHD1, PITPNC1, PKMYT1, PLAC8, PLBD2, PLEC, PNP, PNPLA2, PNRC1, POLD1, POLD2, POLD3, POLDIP2, POLE3, POLR2F, POLR2K, POLR2L, POM121C, POMGNT2, POP4, PPCS, PPIA, PPIF, PPM1G, PPOX, PPP1CC, PPP2R1A, PPP6R2, PRDM2, PRDX3, PRELID1, PREP, PRKCZ, PRNP, PRPF19, PRRC2B, PSIP1, PSMA6, PSMB10, PSMB8, PSMB9, PSMD3, PSME2, PSMG1, PSMG2, PSPH, PTBP1, PTGES2, PTPN11, PTPN2, PTPRCAP, PTPRN2, PTRHD1, PYCARD, R3HDM4, RAB11B, RAB1B, RAB27A, RAB5C, RAB5IF, RABEP1, RAC2, RAD23A, RAD23B, RAD51, RALBP1, RANBP1, RBBP7, RBCK1, RBFA, RBIS, RBM17, RBM19, RBM23, RCC1, RCC1L, RCE1, RCN1, RCN2, REEP3, REEP4, RELB, RELT, REST, RETREG1, RETREG2, RFC4, RFTN1, RFXAP, RGS2, RHOA, RHOD, RIC1, RIMS3, RNASEH2A, RNASEH2C, RNASET2, RNF11, RNF114, RNF115, RNF126, RNF138, RNF145, RNF166, ROMO1, RP9, RPA2, RPA3, RPL11, RPL12, RPL14, RPL17, RPL18A, RPL21, RPL22, RPL22L1, RPL23, RPL23A, RPL24, RPL26, RPL26L1, RPL27, RPL28, RPL30, RPL31, RPL32, RPL34, RPL35, RPL35A, RPL36, RPL36AL, RPL37, RPL37A, RPL38, RPL39, RPL41, RPLP2, RPS10, RPS13, RPS15, RPS15A, RPS17, RPS2, RPS21, RPS24, RPS25, RPS26, RPS27, RPS27A, RPS27L, RPS28, RPS29, RPS4Y1, RPS7, RPUSD1, RRAS2, RRM1, RRM2, RRP12, RRP1B, RRP36, RSAD1, RTF1, RUSC1, RWDD3, S100A10, SAC3D1, SAMSN1, SATB1, SCLY, SDR39U1, SEC24B, SELENOH, SELENOT, SELENOW, SEMA7A, SERF2, SETD2, SF3A2, SFPQ, SFXN1, SGPP1, SGTA, SH3BGRL3, SH3BP5, SH3KBP1, SHARPIN, SHFL, SIGMAR1, SIN3B, SIVA1, SKA2, SLBP, SLC10A3, SLC19A1, SLC25A25, SLC25A33, SLC25A39, SLC25A5, SLC2A13, SLC35A5, SLC4A7, SLC7A5, SLC9A7, SLIRP, SMARCC1, SMC2, SMCHD1, SNRPB, SNRPD2, SNRPD3, SNRPG, SNU13, SNX17, SNX19, SNX3, SNX9, SOCS1, SOCS3, SOD1, SPC25, SPEN, SPG21, SPPL2A, SRD5A3, SRP9, SRRD, SRRM2, SRSF2, SRSF4, SRSF9, ST3GAL4, STAT1, STK17A, STMN1, STRADB, STRAP, STUB1, STX10, STX3, STX6, SUMF2, SUMO1, SURF1, SYAP1, SYPL1, TAF10, TAF6, TAP1, TARS2, TBC1D20, TCEA2, TCIRG1, TESC, TEX9, TFDP1, TGFB1, TGFBR2, TGIF2, THOC3, THOC6, TIGD2, TIGD5, TIMMDC1, TK1, TKT, TLNRD1, TM7SF3, TMA7, TMEM11, TMEM120B, TMEM123, TMEM14B, TMEM14C, TMEM160, TMEM165, TMEM183A, TMEM184B, TMEM203, TMEM258, TMEM53, TMEM87B, TMOD1, TMSB10, TNFAIP8, TNFRSF10B, TNFRSF17, TNFRSF18, TNFSF13B, TNIP2, TOMM22, TOMM40, TOMM5, TOPBP1, TPCN1, TPM3, TRA2B, TRAF2, TRAF4, TRAFD1, TRAP1, TRAPPC1, TRERF1, TRIAP1, TRMT112, TSC22D4, TSEN54, TSPAN13, TSPAN17, TSPAN3, TSPO, TSR3, TST, TTC39C, TTLL12, TUBA1B, TUBA1C, TUBB, TUBB4B, TVP23A, TWF2, TXNDC17, TXNL4A, TYMS, TZMP1, UBA52, UBE2C, UBE2D2, UBE2D3, UBE2E3, UBE2G1, UBE2I, UBE2J1, UBE2J2, UBE2L6, UBE2S, UBE2T, UBE2V2, UBFD1, UBL5, UBN1, UBXN11, UQCC5, UQCR10, UQCR11, UQCRB, UQCRHL, UQCRQ, USF2, USP18, USP22, USP6NL, VAMP8, VEGFA, VOPP1, VPS4A, VRK2, WAS, WDFY1, WDR18, WDR36, WDR5, WIPI2, WSB1, XAF1, XBP1, XTBD1, XXYLT1, YBX1, YPEL3, YWHAH, YWHAQ, YY1, ZBED1, ZCCHC4, ZCCHC9, ZDHHC12, ZDHHC24, ZDHHC7, ZFP36L2, ZMAT5, ZNF180, ZNF296, ZNF333, ZNF428, ZNF460, ZNF48, ZNF484, ZNF511, ZNF580, ZNF587B, ZNF664, ZNF804A, ZWINT, ZYX
Column: 41467_2022_29450_MOESM9_ESM.xlsx-B_cells_memory_activated_CD40L-Gene
Caption: the expression of B-cell activation marker genes (Supplementary Fig. 5b), differential expression analysis identified 8**7**  Supplementary Data 7

Genes (1517): A1BG, A4GALT, AAMP, AARSD1, ABHD18, ABI3, ABRACL, ABRAXAS1, ABT1, ACAA1, ACADM, ACADS, ACAT1, ACAT2, ACO2, ACOT13, ACOT7, ACP1, ACSS2, ACTG1, ACTR6, ADCK2, ADISSP, ADK, ADRM1, ADSL, AFF3, AFMID, AGGF1, AGTRAP, AHSA1, AIMP1, AIP, AIRIM, AKR1A1, AKR1B1, ALDH16A1, ALDOA, ALG3, ALKBH3, ALKBH7, AMIGO2, ANAPC11, ANAPC15, ANAPC5, ANK2, ANKH, ANKRD13D, ANXA4, ANXA7, AP1S1, AP2S1, APEX1, APIP, APOBEC3C, APOL3, APRT, APTX, ARF1, ARF5, ARFIP2, ARHGAP15, ARHGAP30, ARHGDIA, ARHGDIB, ARHGEF38, ARID3B, ARID5A, ARL17B, ARL2, ARL6IP5, ARMH1, ARPC1B, ARPC2, ARPC3, ARPC4-TTLL3, ARPC5, ARPC5L, ASAH1, ASCC3, ASNSD1, ASTE1, ATAD3B, ATG4B, ATOX1, ATP5F1B, ATP5F1C, ATP5F1E, ATP5IF1, ATP5MC1, ATP5MC2, ATP5MC3, ATP5ME, ATP5MF, ATP5MG, ATP5MJ, ATP5MK, ATP5PD, ATP5PF, ATP5PO, ATP6V0B, ATP6V0E1, ATP6V1B2, ATP6V1E1, ATP6V1F, ATRAID, ATXN2, AUP1, AURKAIP1, B3GAT3, BABAM1, BABAM2, BAG1, BANF1, BATF, BAX, BBLN, BCAT2, BCKDK, BID, BIRC2, BLMH, BLOC1S2, BLTP1, BLVRA, BOLA3, BRIX1, BRK1, BRME1, BRMS1, BSDC1, BSG, BST2, BTF3, BTG1, BTK, BTN2A2, BUB3, BUD23, BYSL, BZW2, C11orf24, C11orf58, C11orf98, C12orf43, C12orf57, C15orf40, C19orf25, C19orf53, C1D, C1QBP, C1orf35, CACNA2D4, CALM1, CALM2, CAMKMT, CAP1, CAPNS1, CAPZB, CASP1, CASP3, CBR1, CCDC107, CCDC12, CCDC124, CCDC28B, CCDC32, CCDC34, CCDC51, CCDC69, CCNE2, CCS, CCT2, CCT3, CCT5, CCT6A, CCT7, CCT8, CD19, CD22, CD320, CD48, CD52, CD53, CD72, CD74, CD79A, CD79B, CDC27, CDC40, CDC6, CDCA2, CDK11A, CDK2, CDK2AP2, CDK4, CDK5, CDK5RAP2, CEBPZ, CELF2, CENPT, CENPU, CENPW, CFAP20, CFDP1, CFL1, CHCHD1, CHCHD2, CHCHD3, CHCHD4, CHCHD5, CHCHD7, CHD4, CHMP2A, CHMP2B, CHMP6, CHORDC1, CHURC1, CIAO2A, CIAO2B, CIB1, CIITA, CISD1, CISD2, CISH, CKS2, CLIC1, CLNS1A, CLPP, CLTA, CMSS1, CNOT6L, CNPY2, COA4, COA5, COA6, COASY, COMMD1, COMMD3, COMMD6, COMT, COPB1, COPE, COPS5, COPS6, COPS8, COPZ1, CORO1A, COX14, COX16, COX17, COX4I1, COX5B, COX6A1, COX6B1, COX6C, COX7A2, COX7A2L, COX7B, COX8A, COXFA4, CR2, CSK, CSNK1D, CSNK2B, CSRP1, CSTF2, CTNNBL1, CTSA, CTSB, CTSD, CTSH, CUEDC2, CUL3, CUTA, CXCL11, CXCL9, CXCR3, CYB5A, CYB5R3, CYBA, CYBC1, CYP51A1, CZIB, DAD1, DAZAP1, DAZAP2, DBF4, DBI, DBNL, DCAF7, DCPS, DCTPP1, DCUN1D5, DCXR, DDA1, DDOST, DDT, DDX24, DDX27, DDX39A, DDX46, DDX49, DDX54, DDX56, DECR1, DENND10, DENND5B, DEPDC1B, DERL1, DERL2, DFFA, DHRS7B, DHX15, DHX29, DHX33, DHX36, DIAPH2, DKC1, DLST, DMAC1, DNA2, DNAH11, DNAJA3, DNAJC15, DNAJC19, DNAJC25, DNAJC30, DNAJC4, DNAJC8, DNAJC9, DNMT1, DNPEP, DNPH1, DNTTIP2, DOCK2, DOK3, DOT1L, DPF2, DPM1, DPM2, DPY30, DRAP1, DUS1L, DUS3L, DUSP3, DUSP4, DUT, DYNC1H1, DYNC1I2, DYNLL1, DYNLL2, DYNLRB1, EAPP, EBNA1BP2, ECE2, ECH1, ECHDC1, ECI2, EDF1, EEF1AKMT2, EEF1B2, EEF1D, EEF1E1, EEF1G, EFHC1, EFNA4, EHMT1, EIF1AX, EIF1AY, EIF1B, EIF2AK2, EIF2B1, EIF2B3, EIF2S2, EIF3D, EIF3F, EIF3G, EIF3I, EIF3J, EIF3K, EIF3L, EIF3M, EIF4A1, EIF4E2, EIF4EBP2, EIF6, ELL3, ELOB, ELOVL1, ELOVL5, EMC10, EMC3, EMC4, EML4, ENO1, ENY2, ERAL1, ERCC1, ERG28, ERH, ERP29, ESCO2, ESD, ESRRA, ETFA, ETFB, ETFBKMT, EXOSC3, EXOSC4, EXOSC7, FABP5, FADD, FAM133B, FAM156A, FAM162A, FARSA, FAU, FBL, FBXO4, FBXO5, FBXO6, FDFT1, FDPS, FERMT3, FGFR4, FIBP, FIS1, FKBP11, FKBP1A, FKBP2, FKBP3, FLI1, FLYWCH2, FMNL1, FN1, FNDC10, FRA10AC1, FRG1, FTH1, FTL, FUOM, FXYD5, GADD45B, GALE, GALNT14, GALNT2, GAPDH, GART, GBP5, GCDH, GCGR, GEMIN7, GGA1, GGCT, GIMAP2, GINS2, GJA4, GK5, GLDC, GLMN, GLO1, GLOD4, GM2A, GMFG, GMPPA, GMPPB, GMPS, GNB5, GNGT2, GNL3L, GORASP1, GOT1, GOT2, GPAA1, GPATCH3, GPHN, GPHRA, GPI, GPN2, GPR18, GPSM2, GPX1, GPX7, GRHPR, GRK5, GRN, GRPEL1, GSTA4, GSTK1, GSTO1, GSTP1, GTF2B, GTF2E2, GTF2H2C, GTF3C5, GTF3C6, GYPC, GZF1, H2AZ1, H4C11, H4C3, H4C6, HAUS1, HAUS4, HAX1, HBEGF, HCLS1, HCST, HDAC2, HDDC2, HEATR5A, HEMK1, HERPUD1, HIGD2A, HLA-B, HLA-DMA, HLA-DPA1, HLA-DPB1, HLA-DQA1, HLA-DQB1, HLA-DQB2, HLA-DRA, HLA-DRB1, HLA-DRB5, HLA-E, HM13, HMBS, HMGA1, HMGB1, HMGN3, HMOX2, HNRNPA0, HNRNPA2B1, HNRNPA3, HNRNPC, HNRNPDL, HNRNPK, HNRNPUL1, HOXB2, HPF1, HSBP1, HSD17B10, HSD17B8, HSH2D, HSP90AB1, HSPA8, HSPBAP1, HSPBP1, HSPD1, HVCN1, IARS2, ICAM3, ICE1, ID1, ID3, IDH1, IDH3G, IDI1, IFI16, IFI27L2, IFI30, IFITM1, IFITM2, IFITM3, IFNG, IFNGR1, IGLL5, IGSF8, IKBIP, IKBKE, IL12RB2, IL40, IL7, ILF2, IMP3, IMP4, IMPDH2, INO80E, INPP5D, IPO11, ISCA2, ISG15, ISOC1, ISOC2, ITGB2, ITPA, IVD, JAGN1, JDP2, JMJD4, JPT1, KAT2A, KATNB1, KBTBD3, KCNN4, KCTD12, KCTD15, KDELR1, KDM4C, KDM5A, KGD4, KIAA0319L, KIFAP3, KIFBP, KLHL22, KNSTRN, KNTC1, KRR1, LAMTOR1, LAMTOR2, LAMTOR4, LAMTOR5, LAP3, LARS1, LAT2, LCP1, LDHA, LDHB, LDLRAD4, LDOC1, LGALS3, LGALS9, LIMD1, LIMD2, LIMK2, LLPH, LMAN2, LPAR2, LPXN, LSM1, LSM10, LSM2, LSM3, LSM5, LSM6, LSM7, LSP1, LTAP1, LUC7L3, LY6E, LYAR, LYPLA1, LYPLA2, LZIC, MACROH2A1, MAGOH, MANF, MAP3K13, MAP3K5, MAP4K1, MAPK13, MAPK1IP1L, MAPKAPK3, MARCHF3, MARCKSL1, MARK4, MBTD1, MCM10, MCM3, MCM4, MCM5, MCM6, MCM8, MCMBP, MCRS1, MCTS1, MDH1, MDH2, MEAF6, MED10, MED11, MED27, MED28, MED31, MEF2C, METAP2, METTL2A, METTL5, MFNG, MICOS10, MICOS13, MIDN, MIEN1, MIF, MIMS1, MITD1, MLEC, MLF2, MLX, MMAB, MMADHC, MND1, MOSPD2, MPC2, MPLKIP, MPV17L2, MPZL2, MRI1, MRM2, MRPL11, MRPL12, MRPL14, MRPL15, MRPL16, MRPL18, MRPL20, MRPL21, MRPL22, MRPL23, MRPL24, MRPL27, MRPL28, MRPL3, MRPL32, MRPL34, MRPL36, MRPL38, MRPL4, MRPL40, MRPL43, MRPL48, MRPL49, MRPL50, MRPL51, MRPL52, MRPL55, MRPL57, MRPL58, MRPL9, MRPS12, MRPS14, MRPS16, MRPS17, MRPS18B, MRPS18C, MRPS2, MRPS21, MRPS23, MRPS24, MRPS25, MRPS28, MRPS30, MRPS35, MRPS5, MRPS6, MRPS7, MRPS9, MRRF, MRTO4, MSH5, MT-ATP6, MT-ATP8, MT-ND3, MT-ND4, MT1F, MT1G, MT1X, MT2A, MTDH, MTERF4, MTFP1, MTFR2, MTHFD1, MTHFD2, MTLN, MYBL2, MYC, MYCBP2, MYG1, MYL12A, MYL6, MYL6B, N4BP2L2, NAA20, NAA38, NABP2, NACA, NADK, NAP1L1, NAPA, NARS1, NASP, NAXE, NBPF11, NBPF15, NCAPD2, NCAPH2, NCBP2, NCF1, NDUFA1, NDUFA11, NDUFA12, NDUFA13, NDUFA2, NDUFA3, NDUFA5, NDUFA7, NDUFA8, NDUFAB1, NDUFAF2, NDUFAF3, NDUFB1, NDUFB10, NDUFB11, NDUFB2, NDUFB3, NDUFB4, NDUFB6, NDUFB7, NDUFB9, NDUFC2, NDUFS3, NDUFS5, NDUFS6, NDUFS7, NDUFS8, NDUFV1, NDUFV2, NDUFV3, NEDD8, NELFE, NFRKB, NFS1, NFYC, NGDN, NHEJ1, NHERF1, NHP2, NIP7, NIT2, NKAP, NKTR, NME1, NME2, NME3, NME7, NMI, NMRAL1, NOB1, NOL10, NOL7, NOP16, NOSIP, NPM1, NPM3, NR2C1, NSFL1C, NSUN5, NT5C3A, NTHL1, NUBP2, NUCB1, NUDC, NUDT1, NUDT16L1, NUDT22, NUDT5, NUDT9, NUTF2, OAS1, OAZ1, OCIAD2, OGFR, OGG1, ORC4, ORC6, ORMDL2, OSGEP, OST4, OSTC, OTUB1, OTUD5, OXA1L, OXLD1, PA2G4, PAFAH1B3, PAICS, PAK1, PAK1IP1, PAPOLA, PARK7, PARP1, PARP10, PAX5, PBDC1, PCBP1, PCED1B, PCID2, PDCD10, PDCD2L, PDCD6, PDCD7, PDE6B, PDHA1, PDHB, PDHX, PDIA6, PDSS1, PDZD11, PEBP1, PELO, PELP1, PET100, PEX14, PEX16, PFDN1, PFDN2, PFDN4, PFDN5, PFDN6, PFN1, PGAM1, PGAP2, PGD, PGK1, PGM1, PGP, PGS1, PHB1, PHB2, PHF5A, PHPT1, PHTF2, PICK1, PIGA, PIH1D1, PINX1, PISD, PKM, PLAC8, PLCG2, PLGRKT, PLIN3, PLSCR1, PML, PMVK, PNN, PNP, POLB, POLD2, POLD3, POLD4, POLE2, POLG2, POLR1F, POLR2C, POLR2E, POLR2F, POLR2G, POLR2H, POLR2J, POLR2L, POLR3G, POLR3K, POM121C, POP4, POP7, POPDC2, POU2AF1, POU2F2, PPA1, PPAT, PPCS, PPIA, PPIB, PPIH, PPP1CA, PPP1R16B, PPP1R18, PPP1R2, PPP1R21, PPP1R7, PPP2R1A, PPP4C, PPP6C, PPP6R1, PPT2, PQBP1, PRDX1, PRDX2, PRDX3, PRDX4, PRDX5, PRKAR1B, PRKDC, PRMT5, PRPF19, PRPF31, PRPF38A, PRPF6, PRPS1, PRPS2, PRR13, PRRC2C, PSENEN, PSMA1, PSMA2, PSMA3, PSMA4, PSMA6, PSMA7, PSMB1, PSMB10, PSMB3, PSMB5, PSMB6, PSMB7, PSMB8, PSMB9, PSMC4, PSMC6, PSMD12, PSMD13, PSMD2, PSMD3, PSMD4, PSMD8, PSME1, PSME2, PSME3IP1, PSMG1, PSMG2, PSMG3, PSMG4, PSPH, PSTPIP2, PTEN, PTGES3, PTK2, PTMA, PTPN1, PTPN6, PTPN7, PTPRCAP, PTPRE, PUF60, PUM3, PYCR1, PYCR2, PYCR3, R3HCC1, RAB14, RAB24, RAB29, RAB5IF, RABAC1, RABEP2, RABGGTB, RAC2, RAMAC, RAN, RANBP2, RANGRF, RAP1A, RARS1, RBBP6, RBBP7, RBCK1, RBKS, RBM12, RBM39, RBM42, RBM4B, RBM8A, RBX1, RCN2, RDH14, RECQL, REX1BD, REXO2, RFC4, RGPD2, RGS10, RHOA, RHOBTB3, RHOG, RIDA, RIF1, RNASEH2A, RNASEH2C, RNASEK, RNF114, RNF146, RNF167, RNF7, RNH1, RNMT, RNPEP, RNPS1, ROMO1, RPAIN, RPAP3, RPIA, RPL11, RPL13A, RPL17, RPL19, RPL21, RPL22, RPL22L1, RPL23, RPL23A, RPL26, RPL26L1, RPL27, RPL29, RPL30, RPL31, RPL34, RPL35, RPL35A, RPL36, RPL36A, RPL37, RPL37A, RPL38, RPL39, RPL41, RPL5, RPL6, RPL7, RPL7A, RPL7L1, RPLP0, RPN1, RPP21, RPP25L, RPP30, RPRD1A, RPS10, RPS13, RPS14, RPS15, RPS17, RPS19BP1, RPS2, RPS20, RPS21, RPS24, RPS25, RPS27, RPS27L, RPS28, RPS29, RPS3, RPS4X, RPS4Y1, RPS5, RPS7, RPUSD3, RRP15, RRP7A, RRP8, RSBN1L, RSL1D1, RSL24D1, RTCB, RTF2, RTRAF, RTTN, RUBCNL, RUSF1, RUVBL1, S100PBP, SAC3D1, SAP18, SAP30BP, SARAF, SARNP, SASH3, SCAF11, SCAMP2, SCAND1, SCLT1, SCML1, SCP2, SDAD1, SDF2L1, SDF4, SDHAF3, SDHB, SDHC, SDHD, SEC11A, SEC13, SEC23IP, SEC61B, SEC61G, SEC62, SELENOH, SELENOT, SEPTIN1, SEPTIN6, SEPTIN9, SERBP1, SERF2, SETX, SF3A2, SF3B2, SF3B4, SF3B6, SFT2D1, SH2B3, SH3BGRL, SH3BGRL3, SHLD1, SHLD2, SHMT2, SIVA1, SKP1, SLAMF1, SLC12A9, SLC17A9, SLC18B1, SLC25A11, SLC25A14, SLC25A19, SLC25A25, SLC25A3, SLC25A38, SLC25A5, SLC25A6, SLC29A2, SLC30A9, SLC35D4, SLC38A5, SLC39A1, SLC39A4, SLIRP, SMDT1, SMIM10, SMIM12, SMIM29, SMURF1, SNAP47, SNAPC5, SNAPIN, SNRNP25, SNRNP70, SNRPA, SNRPA1, SNRPB, SNRPB2, SNRPC, SNRPD1, SNRPD2, SNRPD3, SNRPE, SNRPF, SNRPG, SNU13, SNW1, SNX17, SNX22, SNX5, SNX8, SOD1, SP100, SP110, SPACA9, SPCS1, SPCS2, SPI1, SPINT1, SPON2, SPRYD7, SQOR, SRA1, SRGAP2, SRI, SRM, SRP14, SRP9, SRRM1, SRSF11, SRSF2, SRSF3, SS18L2, SSBP1, SSNA1, SSR2, SSR3, SSR4, ST6GALNAC4, STAG3, STARD3, STAT6, STOML2, STRAP, STX10, SUB1, SUCLG1, SUGT1, SUMF1, SUMF2, SUMO1, SUMO2, SUPT16H, SUPT5H, SUV39H1, SYF2, SYNCRIP, TAF12, TALDO1, TAPBP, TAPBPL, TARDBP, TASP1, TBCB, TBCD, TBL3, TCEA1, TCF25, TCIRG1, TCL1A, TCTN3, TECR, TELO2, TERF2, TERF2IP, TFG, TGFB1, TGIF1, TGS1, THOC3, THOC6, THOC7, THUMPD3, THYN1, TIMM10, TIMM13, TIMM17A, TIMM17B, TIMM22, TIMM44, TIMM50, TIMM8A, TIMM8B, TIMMDC1, TK1, TKT, TLE5, TLR10, TLR9, TM2D3, TMA16, TMA7, TMBIM4, TMC6, TMC8, TMCO1, TMED2, TMEM109, TMEM11, TMEM141, TMEM147, TMEM177, TMEM179B, TMEM186, TMEM208, TMEM230, TMEM231, TMEM243, TMEM256, TMEM258, TMEM35B, TMEM39B, TMEM59, TMEM70, TMEM97, TMOD3, TNFRSF14, TNFRSF1A, TNFRSF1B, TOE1, TOMM20, TOMM22, TOMM5, TOMM7, TOR1A, TPI1, TPR, TPT1, TRA2B, TRABD, TRAF7, TRAPPC1, TRAPPC12, TRAPPC2L, TRAPPC3, TRAPPC4, TRIAP1, TRIM25, TRIM26, TRIM59, TRIR, TRMT1, TRMT112, TRPT1, TRUB2, TSC22D3, TSLIG3A, TSPO, TTC1, TTC9C, TTF2, TTI2, TUBA1B, TUBA1C, TUBA4A, TUBB, TUBB4B, TUBG1, TUBGCP6, TUFM, TWF2, TXN2, TXNDC12, TXNDC17, TXNL4A, TYMP, TYSND1, U2AF1, U2AF2, U2SURP, UBA6, UBD, UBE2D3, UBE2K, UBE2L3, UBE2L6, UBE2N, UBE2T, UBE2V1, UBL5, UBR1, UBXN1, UCKL1, UFC1, UFD1, UNC119, UNC13B, UPF2, UQCC1, UQCC2, UQCC3, UQCC5, UQCR10, UQCR11, UQCRB, UQCRC1, UQCRH, UQCRHL, UQCRQ, URM1, USE1, UTP11, UXT, VAMP8, VASP, VBP1, VDAC1, VDAC2, VMA22, VPS25, VPS28, VRK2, VTI1A, WAS, WASHC3, WDR18, WDR43, WDR46, WDR70, WDR74, WDR83OS, WSB1, XAF1, XPO1, XRCC4, XRCC5, XRN2, YAF2, YEATS4, YIF1B, YWHAB, YWHAE, ZC3H15, ZC3H8, ZCCHC7, ZMIZ1, ZMIZ2, ZMPSTE24, ZMYM3, ZNF106, ZNF117, ZNF207, ZNF283, ZNF287, ZNF324, ZNF428, ZNF430, ZNF431, ZNF444, ZNF519, ZNF526, ZNF706, ZNF75D, ZNF791, ZNF823, ZNF835, ZNF85, ZNG1A, ZNHIT1, ZNRD2, ZWILCH
Column: 41467_2022_29450_MOESM9_ESM.xlsx-B_cells_memory_activated_aCD3_C-Gene
Caption: the expression of B-cell activation marker genes (Supplementary Fig. 5b), differential expression analysis identified 8**7**  Supplementary Data 7

Genes (7): ATP5F1D, JAK1, KRT10, MARCKSL1, NFKBIA, POU2F2, SOCS1
Column: 41467_2022_29450_MOESM9_ESM.xlsx-B_cells_naive_activated_CD40L_I-Gene
Caption: the expression of B-cell activation marker genes (Supplementary Fig. 5b), differential expression analysis identified 8**7**  Supplementary Data 7

Genes (199): ABI1, ABLIM1, AHCYL1, ANP32B, ARHGAP15, ARID4B, ARPC1B, ARPC3, ATP5F1E, ATP5ME, ATP5MF, ATP5MJ, BANF1, BBLN, BIN1, BNIP3L, BRK1, BST2, BTF3, C19orf53, CCDC137, CERS2, CHTOP, CLEC2D, CLIC1, CLPP, COBLL1, COX4I1, COX7C, CTSH, CYBA, CYTIP, DBI, DCTN3, DDX24, DDX54, DNAAF2, DNM1L, DNPH1, DPEP2, EEF1B2, EHMT1, EIF3K, EML4, EOLA1, ERGIC2, ETFB, EXOC4, FBXO11, FCMR, FCRLA, FIS1, FKBP1A, FTH1, GABARAP, GADD45B, GBA2, GBP2, GPATCH2, HLA-DPA1, HLA-DPB1, HLA-DQA1, HLA-DQB1, HLA-DRB1, HLA-DRB5, HNRNPK, IER3IP1, IFI44L, IFITM1, IFITM2, KDELR1, KDM4C, LGALS9, LIMD2, LPIN1, LSM5, LSM7, MEF2C, METAP2, MICOS13, MIF, MPHOSPH8, MRPL27, MRPS18A, MRPS2, MT-ATP8, MT-CO3, MT-ND3, MT-ND4, MT-ND5, MT-ND6, MTF2, MYL6, MYO1F, NAA38, NABP2, NAPA, NAPSA, NDEL1, NDUFA3, NDUFS6, NOL9, NOP10, NOP53, NSA2, NUBP2, OAZ1, OST4, OXA1L, PDE4B, PFDN1, PFDN2, PFDN5, PFN1, PLAC8, PLD3, PNP, POLD4, POLR2L, POU2F2, PRICKLE3, PRPF8, PSMA1, PSMA6, PSME1, RAB1B, RAB29, RAC2, RBL2, RHOH, RNF11, RNF13, RPL14, RPL17, RPL18, RPL19, RPL22, RPL23A, RPL24, RPL26, RPL29, RPL32, RPL34, RPL35A, RPL36, RPL36A, RPL37, RPL37A, RPL41, RPS10, RPS16, RPS21, RPS27, RPS28, RPS29, SAP30BP, SF3B4, SKP1, SLAMF1, SLAMF6, SNRNP35, SNRNP40, SNRPA1, SNRPD2, SNX2, SP100, SPSB3, SQOR, SRP14, STK17A, SUB1, SUMO2, SUPT4H1, SUPT5H, TAOK3, TCIRG1, TCL1A, TET2, THRAP3, TIMM13, TIMM17B, TNRC6B, TOMM7, TRAPPC1, TRIM27, TRIR, TRMT112, TRPT1, TSSC4, TULP3, UBB, UBE2Z, UBL5, UQCR11, UXT, WASF2, XAF1, YTHDC1, ZNF593
Column: 41467_2022_29450_MOESM9_ESM.xlsx-B_cells_naive_activated_aCD3_CD-Gene
Caption: the expression of B-cell activation marker genes (Supplementary Fig. 5b), differential expression analysis identified 8**7**  Supplementary Data 7

Paper: PMC8975885 (part 3 of 8)
